Source: Rummagene, which extracts columns of genes from supplementary tables. Genes are given as human symbols even where the study used another organism, and not in the table's order.

Genes (29): ATF4, ATP5F1B, CCDC97, DDX39B, DDX6, DPM1, DYNLT2, FOXJ3, HNRNPF, HNRNPUL2, LRRC47, MEMO1, MRPL17, NCAPG2, NOSIP, NUCKS1, PCNA, POLR3A, PUM1, RNPS1, SKP1, SRRT, SRSF10, SS18, TMEM242, TSLIG1, ZNF394, ZNF425, ZSCAN30
Column: 41598_2026_36090_MOESM4_ESM.xlsx-Sheet1-Unnamed_20

Paper: PMC12895023
